Paper: PMC3590757
Source: Rummagene, which extracts columns of genes from supplementary tables. Genes are given as human symbols even where the study used another organism, and not in the table's order.

Column: GRI2013-852080.nxml--Class
Caption: have been identified in mammals, and these have been divided into four classes [49–53] (**Table 2**)  The classification of HDACs in mammalsHDAC1NucleusHDAC4Nucleus/cytoplasmHDAC6SIRT1-7HDAC11
Genes (7): HDAC5, HDAC8, HDAC10, HDAC2, HDAC3, HDAC9, HDAC7

Column: GRI2013-852080.pdf-2-Unnamed_1
Genes (11): HDAC5, HDAC1, HDAC2, HDAC9, HDAC8, HDAC4, HDAC6, HDAC7, HDAC10, HDAC3, HDAC11
